Source: Rummagene, which extracts columns of genes from supplementary tables. Genes are given as human symbols even where the study used another organism, and not in the table's order.

Genes (6): SST MAPT SCG2 GFAP VGF NPTX2
Column: v1.xml-Table_1-Gene_Symbol

Paper: PMC6639119
